Source: Rummagene, which extracts columns of genes from supplementary tables. Genes are given as human symbols even where the study used another organism, and not in the table's order.

Genes (10): ACTN4 COL4A1 COL4A2 MSTN NT5C2 PECAM1 PEPD SACK1C SORCS1 SORCS3
Column: v1.xml-Table_1-Unnamed_4

Paper: PMC11797078
